Paper: PMC7677168
Source: Rummagene, which extracts columns of genes from supplementary tables. Genes are given as human symbols even where the study used another organism, and not in the table's order.

Column: v1.xml-Table_5-Human_ortholog
Genes (26): ACTA2, AEBP1, APOD, AQP1, CLDN11, CLIC6, COL6A1, ECRG4, ENPP2, FOLR1, GJB6, GPC3, IGF2, KCNE2, MGP, MIA, MSX1, OGN, OTX2, RBM47, SLC13A4, SOSTDC1, TGFBI, TTR, VTN, ZIC1
